Gene lists read by software from the paper's tables and supplementary files (Rummagene). Names were converted to human gene symbols, whatever the organism studied; row order is not kept.

Genes (5): CD82, CRYBG1, DENND2B, MMP11, SDCBP
Column: VCO-20-710-s004.xlsx-Suppl_Table_Glossary-Supplemental_Tables_glossary
Caption: Appendix S2 Supporting Tables  Click here for additional data file

Genes (41): ANPEP, CD14, CD19, CD2, CD22, CD33, CD34, CD3E, CD5, CD7, CD79A, CFD, CIITA, CR2, DNTT, EEF1G, GATA3, GUSB, HLA-DRB1, HPRT1, IL3RA, IRF4, ITGAM, ITGAX, ITGB2, KIT, LGALS3, LYL1, LYZ, MCL1, MPL, MPO, MS4A1, NPM1, PAX5, POLR2A, PROM1, RPL19, SDHA, SQSTM1, ZYX
Column: VCO-20-710-s004.xlsx-ST3-Supplemental_Table_3_Gene_list_and_target_sequences
Caption: Appendix S2 Supporting Tables  Click here for additional data file

Genes (40): ANPEP, CD14, CD19, CD2, CD22, CD33, CD34, CD3E, CD5, CD7, CD79A, CFD, CIITA, CR2, DNTT, EEF1G, GATA3, GUSB, HPRT1, IL3RA, IRF4, ITGAM, ITGAX, ITGB2, KIT, LGALS3, LYL1, LYZ, MCL1, MPL, MPO, MS4A1, NPM1, PAX5, POLR2A, PROM1, RPL19, SDHA, SQSTM1, ZYX
Column: VCO-20-710.nxml--Gene_symbol
Caption: RNA ScreenTape assay (Agilent Technologies, Santa Clara, CA), respectively. Samples had concentrations ranging from **1**  Gene list used for investigating AL subtypesCD19CD22CD79aCD21IgGIgMCD20Pax5CD2CD3eCD5CD7LYL1TCR betaTCR gammaAdipsinLectinMCL1P62ZyxinCD13CD14CD33CD11bCD11cLysozymeMPONPMCD34CD110CD123CD18CD133MHC2TA/CIITAMHC class II/DLA‐DQA1, dog ortholog of HLA‐DQA2MHC class II/DLA‐DRA, dog ortholog of HLA‐DRATdtGATA3MHC class II/HLA‐DRB1MUM1CD117EEF1GGUSBHPRT1POLR2ARPL19SDHA

Genes (26): ANPEP, CD14, CD19, CD2, CD22, CD33, CD34, CD5, CD7, CR2, EEF1G, GATA3, GUSB, HPRT1, IL3RA, ITGB2, KIT, LYL1, MCL1, MPL, MPO, NPM1, POLR2A, PROM1, RPL19, SDHA
Column: VCO-20-710.nxml--Alternative_symbol

Paper: PMC9544023
